Paper: PMC12048643 (part 15 of 15)
Gene lists read by software from the paper's tables and supplementary files (Rummagene). Names were converted to human gene symbols, whatever the organism studied; row order is not kept.

Column: 44318_2025_409_MOESM3_ESM.xlsx-regulonTargets-VEZF1
Genes (20): AMOT CALY CLCF1 DRC4 GRID1 HOXB6 IL17D KLK11 LIM2 MADCAM1 PDYN PTPN7 RYR3 SEL1L3 SLC31A2 SP7 SPOCK2 SRPX SYBU VEZF1

Column: 44318_2025_409_MOESM3_ESM.xlsx-regulonTargets-WT1
Genes (554): ABCA1 ABCA5 ABCG1 ABCG4 ACHE ACSM3 ADAMTS10 ADAMTS15 ADAMTS7 ADCY6 ADGRF4 ADGRG1 ADGRL3 ADPRH ADRA2A ADRB3 AEBP1 AGAP2 AGPAT3 AHNAK AKAP12 ALK ALX3 ALX4 AMHR2 AMIGO2 ANK3 ANKRD13B ANXA1 APLP1 AQP3 ARAP2 ARHGAP10 ARHGAP22 ARHGAP23 ARHGAP24 ARHGAP6 ARHGAP9 ARHGEF3 ARID5B ARNT2 ARPP21 ARRDC4 ARSI ARSJ ASPHD1 ASPNAT ASPRV1 ATCAY ATP2B3 ATXN1 AXL B3GALT5 B4GALNT4 BCL2 BDKRB2 BDNF BEND7 BEX2 BICD1 BMF BMP1 BNC1 C10orf67 C1QL2 C1QL4 C1orf53 C3orf70 CA11 CACNA1H CACNB3 CADM4 CAMK2B CAMK2N1 CAND2 CARNS1 CAV2 CBFA2T3 CCDC3 CCDC33 CCDC60 CCDC80 CD200 CD47 CD83 CD96 CDC42EP3 CDH3 CDH6 CDK19 CEBPA CELF3 CEP41 CFTR CITED1 CLEC4M CLIP4 CLMP CNN1 CNTNAP4 COL1A1 COL1A2 COL22A1 COL25A1 COL3A1 COL8A1 CPA4 CPNE2 CPNE7 CRACDL CREB5 CRX CSDC2 CSF3R CSRP1 CTIF CTTNBP2 CXCL14 CYTL1 DAAM2 DAB2 DAPK1 DDR1 DENND1A DENND1B DENND4A DES DLG4 DMD DNAJC15 DNAJC6 DNM1 DOK5 DPEP1 DPF3 DPP4 DPYD DPYSL3 DSC3 DSEL DSP EDNRA EFEMP1 EFHD1 EFNA5 EFNB3 EGR1 EGR2 ELAVL2 ELF4 ELK1 EPHA3 EPM2AIP1 EZR FAM107A FAM110C FAM131B FAM13C FAM20A FAT1 FBXL7 FBXL8 FBXO25 FCHSD1 FGF5 FGGY FILIP1L FLNB FLRT1 FLRT2 FMO5 FMOD FOXO3 FOXO4 FOXS1 FREM2 FRMD4B FRMPD3 FRY FXYD6 FXYD7 GABRA2 GABRA4 GABRB1 GADD45A GADD45G GALNT6 GALNT9 GATA4 GATA5 GATM GCK GEM GFRA2 GFRA3 GGT6 GLCE GLIS3 GNG12 GNG2 GNG3 GPC3 GPD2 GPR155 GPR158 GPR162 GREM1 GRIA4 GRIK1 GRIN2B GUCY1A2 H6PD HAND2 HAS1 HBEGF HCN4 HDAC11 HMGCLL1 HMOX1 HOOK1 HRK HS3ST3B1 HS6ST2 IER5L IGFBP5 IL11RA IL1B IL6R INTS6L ITGA1 ITGA3 ITGA8 ITGB4 ITGB8 JUN JUP KCNAB1 KCNH7 KCNJ3 KCNJ6 KCNK1 KCNK6 KCNMA1 KCTD12 KCTD8 KEL KIF13A KIF13B KIFC2 KIRREL2 KLF10 KLHDC8A KLHL24 KLK13 KLK5 KLK6 KNDC1 KREMEN2 KRT14 L1CAM LAMA5 LAMB1 LAMC1 LAMP5 LCN1 LEPR LGI2 LHX2 LHX9 LIPA LITAF LMO4 LOXL4 LRCH4 LRFN1 LRGUK LRP2 LRRC17 LRRC4B LRRC4C LRRC55 LRRN2 LRRN3 LRRN4 LSAMP LYPD1 MAB21L2 MAML2 MAP1LC3A MAP3K1 MAP3K12 MAP3K6 MAPKBP1 MAPRE2 MAPRE3 MATN2 MC4R MCF2L2 MED12L MEIS3 MELTF MEST MET MFAP5 MFSD6 MGST3 MICAL2 MMP23B MMP24 MOG MPP3 MTMR11 MXD3 MYEF2 MYH15 MYRF NAB2 NCALD NCCRP1 NDRG4 NEDD4L NELL1 NFATC4 NFIA NFIB NHERF4 NHSL1 NLGN1 NOTCH1 NOTCH2 NOX5 NPAS4 NPHS1 NPR1 NPY1R NR2F2 NRXN2 NSG1 NTNG2 NWD2 NYNRIN OLFML3 OPTC OPTN OR8D4 OVGP1 PACSIN1 PADI2 PAG1 PAPPA PARD6B PBK PBX3 PCDH18 PCDH8 PCED1B PCSK6 PDE10A PDE7B PDGFA PDGFC PDLIM3 PDPN PHACTR1 PHF24 PHLDB1 PIK3IP1 PKDCC PLAC1 PLAC9 PLAUR PLCE1 PLEKHA2 PLEKHA4 PLEKHG4 PLK2 PLLP PLPP3 PLPPR3 PLXNA2 PLXNA3 PLXNA4 PNOC PODN PODNL1 PODXL POU3F1 PPFIA4 PRAF2 PRDM6 PRELP PRKCA PRRT4 PSAPL1 PSD PTCHD1 PTGER4 PTGES PTPN21 PTPN3 PTPRH PTPRU PXDC1 PXK RAB11FIP1 RAB33A RAB36 RAB3IL1 RAB6B RAB7B RASAL1 RASGRF1 RASSF2 RASSF5 REEP1 RELN RGL1 RGS3 RGS7BP RHOU RHPN2 RIMS1 RNF150 ROBO2 RSPO1 RSPO4 RSRP1 RUNX1T1 RUNX2 RXRG S1PR1 SAMTOR SCARA5 SCG5 SCIN SCN3B SENP8 SERTAD2 SFXN3 SGK3 SH3GL3 SH3TC2 SHANK1 SHISA3 SHROOM3 SIL1 SLAIN1 SLC14A2 SLC18A3 SLC25A48 SLC26A5 SLC27A3 SLC2A1 SLC30A3 SLC35F2 SLC43A2 SLC48A1 SLC4A5 SLC5A7 SLC60A1 SLC6A12 SLC6A13 SLC7A7 SLK SMARCD3 SMIM1 SMOC1 SMOC2 SMTNL2 SNCA SNCAIP SOX4 SOX6 SOX8 SPACA6 SPARC SPOPL SPP1 SPTLC3 SSC4D ST3GAL1 STAR STAT3 STK26 STOX2 STPG2 STRA6 STX11 STX1B SUCNR1 SVIL SYNJ2 SYNPO SYT10 SYT11 SYT4 SYTL4 TBC1D10A TBX18 TCEAL2 TCEAL3 TCEAL5 TCEAL7 TCF21 TEC TENM3 TESC TGFB2 TGFB3 THSD4 TIAM2 TIMP1 TINAGL1 TIPE3 TM4SF1 TMCC3 TMEM151A TMEM178A TMEM200A TMEM86A TNFAIP6 TNFRSF12A TNNT1 TNS1 TNXB TPPP TRAF3IP3 TRPC7 TRPM5 TSPAN15 UBA7 UBR4 UBXN10 URAD VASN VAT1L VGF WIPF3 WNT2 WNT2B WT1 ZBTB7C ZCCHC24 ZDHHC14 ZFHX3 ZFPM2 ZMIZ1 ZNF185 ZNF254 ZNF385B ZNF469 ZNF641 ZNF703 ZNF804A

Column: 44318_2025_409_MOESM3_ESM.xlsx-regulonTargets-XBP1
Genes (663): A1CF AADAT ABCA1 ABHD15 ACAA1 ACAD11 ACADSB ACBD3 ACKR3 ACOT4 ACSL5 ACSL6 ADAMTS15 ADD3 ADGRG6 ADM2 ADRA2A AFP AGBL4 AGT AGXT AHSG AKR1C4 ALB ALDH18A1 ALDH1A1 ALDOB ALG2 AMACR AMBP ANG ANGPTL3 ANKRD1 ANKRD54 AOC1 AP1S3 APELA APOA1 APOA2 APOA4 APOA5 APOB APOC2 APOC3 APOM AQP3 AQP4 AQP9 ARCN1 ARFGAP1 ARFGAP3 ARG2 ARHGAP24 ARHGAP8 ARHGEF10 ARHGEF5 ARL1 ASGR1 ASGR2 ATF3 ATF5 ATP10B ATP2B2 ATP6V1G3 ATP8B4 B4GALT1 B4GALT6 BANK1 BCL2L1 BET1L BHMT2 BMP6 BMP8A BMX C11orf24 C11orf87 C12orf75 C17orf58 C1orf115 C1orf198 C5 C8A C8B C8orf34 C9 CA5A CALR CALU CANX CAPN6 CARD10 CASP3 CAST CCDC122 CCDC182 CCDC186 CCK CCL20 CCND3 CCR1 CCR6 CD302 CD63 CDC6 CDH6 CDHR2 CDKN2AIP CDR2 CDS1 CEBPA CFB CGN CHPF CHPF2 CHRDL1 CHRNA4 CHST9 CIDEB CLDN19 CLINT1 CLRN3 CMTM4 CNOT6L CNPY2 COG3 COPA COPB1 COPB2 COPG1 CPN2 CRB3 CREB3 CREB3L1 CREB3L2 CRELD2 CRYM CTNS CTSE CTSO CXXC4 CYB5R2 CYP4X1 CYP8B1 CYSLTR2 DAP DCDC2 DDIT3 DGAT1 DGAT2 DHDDS DIO2 DLK1 DMD DMRT2 DMRTA2 DNAJB6 DNAJB9 DNAJC10 DNAJC25 DNAJC3 DOLK DPP4 DPP6 DPY19L1 DRD3 DST DTX4 DUSP23 DUSP9 DYNLT3 EARS2 EBPL EDA EDEM1 EDN1 EDRF1 EEA1 EFHB EGFR EIF2AK3 ELAPOR1 ELK4 ELOVL1 ENPP7 ENTPD7 ENTPD8 EPCAM EPHA1 EPHX2 EPHX4 EPS8L1 EPS8L2 EPS8L3 EPYC ERLEC1 ERO1B ERP27 ERP44 ERRFI1 ERVMER34-1 ESRP1 ESRP2 F10 F2 F3 F5 F7 FABP1 FADS6 FAM151A FAM3C FBP1 FETUB FGA FGB FGFR4 FGG FGL1 FHIT FICD FILIP1L FKBP11 FKBP14 FN1 FNDC3B FOXA2 FOXA3 FOXE1 FOXJ1 FRS2 FSAF1 FTL FUCA2 FUNDC2 FXYD3 FZD10 G0S2 GABRG1 GABRG2 GABRG3 GALE GALNT3 GAS2 GATM GCG GCNT1 GCNT3 GDPGP1 GFPT1 GJB1 GLYAT GLYATL1 GLYCTK GOLGA2 GOLGA3 GOLGA5 GOLPH3 GOLT1B GORASP2 GPC3 GPD1 GPM6A GPR132 GPR17 GPR180 GPR88 GRB7 GRIP1 GRM4 GSTA1 GZMK H2AC1 H2AP HAL HBEGF HDLBP HERPUD1 HKDC1 HM13 HMGCR HNF4A HOXD13 HOXD4 HPN HPX HSD17B2 HSP90B1 HSPA13 HSPA5 HTRA3 HYAL1 HYOU1 IFRD1 IGFBP6 IGSF1 IHH IL11 INSR IPPK IQCH ISG15 ISG20 ITGA6 ITGB8 ITIH2 JAML KANSL2 KCNJ2 KCNK1 KCTD14 KDELR2 KDELR3 KIF12 KIT KLB KLHL1 KLHL15 KLK12 KLK13 KRTAP7-1 KTI12 LAMB1 LARP1B LEAP2 LGALSL LGR6 LIPC LMAN1 LMCD1 LMO1 LONRF1 LPAR1 LRRC19 LRRC38 LRRK2 LURAP1L LYSMD3 MAFF MAGEH1 MAGEL2 MAGT1 MAL2 MAN1A1 MANF MAPT MASP2 MCEE MED10 MED8 MEGF11 MEP1A MFSD2A MGAT1 MLEC MMP1 MOGAT2 MOGAT3 MOGS MPZL3 MROH1 MS4A10 MSLN MSMO1 MSR1 MTF1 MTTP MYH14 MYO5B NAT2 NBPF11 NDEL1 NEK6 NKX2-1 NMNAT2 NOL8 NR1H4 NUAK2 NUCB2 OCLN OLIG1 ONECUT2 OR51E1 ORM1 OSBP OSTC OTC OTOF OTUD1 P2RY1 P2RY2 P4HB PAH PAQR9 PAX6 PCDH15 PCSK2 PDE6C PDE8B PDGFC PDGFRL PDIA4 PDIA5 PDIA6 PDXK PER2 PEX3 PFKFB1 PGCKA1 PGM3 PGRMC2 PIGZ PIPOX PISD PITX2 PKP3 PLA2G7 PLAC8 PLEKHG6 PLEKHM3 PLG PLGLB2 PLIN2 PLPP2 PLPP5 PMM2 PNMA3 PNOC PODN POGK POSTN POU2AF1 PPIB PPP2CB PPP3CA PPP3CC PRDX4 PRICKLE2 PRL PRNP PROC PRODH2 PRR19 PRRC1 PRSS1 PRSS21 PRSS57 PTER PTPRM PUS7L PWWP2B RAB11FIP5 RAB17 RAB1A RAB33B RAB5A RAB9A RAP1A RAPGEF1 RBM47 RBMS1 RBP2 RBP4 RCAN1 RCN1 REM2 RGCC RIPPLY3 RLN2 RNASE4 RNF128 RNF217 RUSF1 S100A14 SCAF4 SCAMP2 SCN2A SDF2L1 SEC11C SEC22B SEC23B SEC24A SEC24D SEC31A SEC61A1 SEC61G SELP SELPLG SERP1 SERPINA1 SERPINA10 SERPINA4 SERPINA5 SERPINA6 SERPINC1 SERPINE1 SERPINF2 SESN2 SEZ6L SGCZ SHH SLC10A3 SLC12A8 SLC13A5 SLC16A2 SLC17A5 SLC22A3 SLC22A6 SLC22A7 SLC25A43 SLC26A1 SLC2A2 SLC2A9 SLC30A1 SLC30A10 SLC30A5 SLC30A7 SLC33A1 SLC35C1 SLC35E1 SLC35F5 SLC37A1 SLC38A10 SLC39A14 SLC39A5 SLC39A7 SLC4A11 SLC67A2 SLCO2B1 SLCO5A1 SMLR1 SND1 SOCS4 SOWAHA SOX2 SPCS3 SPIB SPINK1 SPINT2 SPRED1 SPRED2 SPTY2D1 SRCIN1 SRP19 SRPRA SRPRB SSR1 SSR3 STAP1 STARD10 STBD1 STEAP1 STEAP2 STT3A STX3 STXBP6 SULT1E1 SURF4 SUV39H1 SYNJ2 SYT7 SYVN1 TAF15 TAF3 TBC1D8B TBL2 TBX21 TDRD15 TEX26 TFCP2L1 TGDS THAP5 THRB TICAM1 TICAM2 TINAG TLCD1 TM4SF4 TMBIM6 TMC5 TMED10 TMED2 TMED3 TMED7 TMEM106A TMEM140 TMEM144 TMEM184A TMEM184C TMEM213 TMEM214 TMEM263 TMEM266 TMEM37 TMEM39A TMEM50B TMEM59L TMF1 TMPRSS4 TMPRSS6 TNFRSF19 TNS3 TNS4 TOR1AIP1 TPCN1 TPD52L1 TPPP3 TPRG1L TRAF3IP2 TRAM1 TRIB3 TRIM25 TRIM56 TRIM69 TSPAN9 TSPOAP1 TST TTC39A TTR TUFT1 TYMP UBXN10 UFL1 UFM1 UGDH UGT1A1 UGT8 USO1 USP36 VPS37D VTN VWA3A WARS2 WFS1 WWC1 XBP1 XIAP XKR6 XKRX XPNPEP2 YIPF2 YIPF5 YTHDF3 ZBED3 ZBTB2 ZBTB26 ZBTB42 ZBTB47 ZBTB7B ZBTB7C ZDHHC20 ZDHHC23 ZDHHC9 ZFP3 ZG16 ZNF12 ZNF165 ZNF391 ZNF470 ZNF557 ZNF816 ZNF841 ZNFX1 ZSCAN4

Column: 44318_2025_409_MOESM3_ESM.xlsx-regulonTargets-YY1
Genes (30): ABTB3 ANKRD29 ARK2C C1QTNF8 CARTPT CEACAM20 CHRNA9 CLDN24 CSGALNACT1 DHRS7C FNDC4 FOXD2 GALNT16 GJA5 GPR68 ITGB4 LRP1B NKX6-1 NPR3 NRSN1 NTNG1 OR2A2 RNF182 SCN5A SLAMF1 SSBP4 SYS1 TRPM2 WSCD2 YY1

Column: 44318_2025_409_MOESM3_ESM.xlsx-regulonTargets-ZIC3
Genes (75): ABR ABTB3 ADA ADAMTSL5 ADGRB1 ADGRB2 AHNAK2 ANPEP ASS1 B3GLCT BLCAP CABP7 CACHD1 CDH22 CHGA CNTNAP2 COL16A1 CPLX2 CRABP2 CXXC5 DISP3 DOC2B DRD2 FADS2 FSTL4 GAD1 GJA1 GRM4 HAS2 IFFO2 IGLON5 ITM2C KCNA2 KCNF1 KIF5C LRRC8E MACROH2A2 MAP1B MMP17 MN1 N4BP3 NLGN2 NOTUM ORAI1 PHLDA2 PLXNA2 PPP1R1B PPP2R2C PRKCZ PTK7 PTPN14 RAB26 RAPGEFL1 RASL10B RBFOX3 RTN4R RTN4RL2 SALL4 SCN4B SEMA3F SEMA5B SHB SLC41A1 SLC8A3 SMOX STARD9 STEAP1B SYNDIG1 SYT2 SYT6 TMEM92 VWA1 VWA5B1 ZIC3 ZNF423

Column: 44318_2025_409_MOESM3_ESM.xlsx-regulonTargets-ZNF358
Genes (67): AANAT ABCC2 ADAMTS7 APOBEC2 C16orf96 CCDC22 CHD9 CORO7 DCAF8 DCHS1 DDIT4 DGKA DHX34 EFCAB7 ELK4 EPC1 EXOC6 FAM227A FAXDC2 GADD45B HOMER3 IL17REL ITPKB ITSN2 LDLRAD4 LRCH1 MARCHF11 MARK4 MATCAP1 MORN4 MPP7 NOSIP NR1H2 OSBPL6 OTUD7B PCBP4 PDE1C PHLPP2 PICK1 PIF1 PNISR RAD21 RASGRP2 RBFOX2 RBM5 RNF185 RNF24 RORA SH3BP5L SHOC2 SLC25A30 SLC38A3 SLC68A1 SLC7A7 SMYD3 SORT1 STX16 TMUB2 UBE4A USP4 WRAP53 ZFYVE1 ZMAT3 ZNF316 ZNF358 ZNF436 ZNF770

Column: 44318_2025_409_MOESM3_ESM.xlsx-regulonTargets-ZNF467
Genes (46): ADCY4 ARHGAP27 BCL6B CASP10 CCM2L CHST15 CLIP2 CX3CR1 DOCK6 EFNA1 ENO4 FERMT3 FLI1 GBX2 KCNC4 LAPTM5 LCP2 LMO2 LONRF3 MARCHF4 MMRN1 MMRN2 MYOG NHERF2 NOS3 NRROS PDE4B PLCB2 PLXND1 PTPRB PTPRE RAPGEF3 SELE SELP SGSM1 SLC18A2 SNCG SOX7 STING1 TAL1 TBC1D1 TIE1 TM4SF18 USHBP1 VAMP5 VWF

Column: 44318_2025_409_MOESM3_ESM.xlsx-regulonTargets-ZNF878
Genes (12): EFNA3 FCHO1 GPR85 GRIK3 INSM2 MFSD2A MUC6 PDE1C SLC13A2 SLC46A1 SLC9A7 TPCN1

Column: 44318_2025_409_MOESM3_ESM.xlsx-regulonTargets-ZNF880
Genes (11): ARHGEF6 CNOT4 COLGALT2 CYP4V2 FAHD1 MPP7 NKRF ODF2L SLCO3A1 THAP7 ZNF165

Column: 44318_2025_409_MOESM3_ESM.xlsx-regulonTargets-ZSCAN18
Genes (14): DIO2 EDN1 LRP2BP MGAT4A PTER PTPRE SNPH SOCS3 SPAG17 SUSD6 SYN2 UNCX ZBTB7C ZSCAN18
